Paper: PMC3531428 (part 2 of 2)
Gene lists read by software from the paper's tables and supplementary files (Rummagene). Names were converted to human gene symbols, whatever the organism studied; row order is not kept.

Column: pone.0053003.s010.txt--Unnamed_12
Caption: Genome-wide effects of low-dose 5-aza and DNMT3B knockdown on promoter methylation was assessed (**Table S5**)  Genes with DNA methylation changes with 5-aza or DNMT3B knockdown in NT2/D1-R1 cells altered >1.2-fold, p<0.01 ANOVA Benjamini and Hochberg corrected. (TXT)  Click here for additional data file
Genes (2099): NDST4, ERAS, GIMAP1, H2AC14, ATAD5, HIC1, PCDHB12, NLRP8, CSPG4, SLC6A3, ME1, GRB10, ERCC4, NKX3-1, HYPK, SORCS1, PTEN, ZNF585B, KIAA0930, BATF3, GIGYF2, TNNI3, DISP1, GPN1, SPRR1A, SPACA9, KATNB1, MLST8, ZBTB46, CASR, SLC26A4, SLC6A8, TBX21, ZNF621, IL1RAP, LCE1C, LRATD2, RASD1, SLC2A10, DHDDS, MUC7, PTP4A2, GATAD1, SYT6, ZNF280A, DCTN1, TMT1B, CLDN2, GZMH, STMN4, CRCT1, RPP25L, RPL9, MRPL41, NLRP11, RAB29, UBE2F, JADE3, FGF5, MNDA, ADGRG6, PDGFRA, CFAP52, DENND3, NOP16, PCDHB1, PITX1, CREB5, ALOX15, PER3, POLA2, MORF4L1, BATF2, DRD3, CCDC181, LMNA, VSIG4, CHST14, XAF1, NPY5R, LEFTY2, RNF213, NR0B1, CACNA1S, HMBS, INSR, IRS1, TNNC1, S100A1, VASN, EDC4, HDDC3, F13A1, DAXX, SFN, KCTD4, SRGAP1, FLRT3, TAL1, TMCC2, SUSD2, DNASE2, RPL39L, DMD, SYT5, PAMR1, H3C10, CXCR5, ANXA9, IFI6, LAMP3, RGS5, TECR, HPCAL4, SLC7A3, SEMA3E, AGO4, DPP4, RPL36, PRKAG1, KCNB2, FOXA3, BCAP31, TRIM65, NUDT3, NAGPA, ADGRB3, EOGT, GDPD5, KRTAP15-1, CENPN, MRPS2, LHX4, H2AC15, PFDN2, KLHL3, CEACAM7, KLK15, CTSO, UGT1A6, S100A12, RASSF4, BAIAP3, DLX5, HEYL, SLIT2, SLC60A1, BAP1, SLC6A5, ZBTB18, ODAD2, DEPP1, LAMA3, GCDH, TM6SF1, LIPA, NHLRC1, SNAPC2, GRIA1, MED26, DAB2IP, EPN3, CHST8, SELENOP, UTP23, NMD3, DNAJC6, APC2, IMPDH1, SOX15, PDPK1, OR10H3, HOXC11, TKFC, PLEKHA6, DHH, PAK4, MEIS3, CCDC62, PYGM, CBFB, MRPS35, CCDC57, BBS1, PRSS27, TSPAN33, GGT7, OR1G1, ESR2, MASP1, CTSL, CMKLR1, MYO1B, PLP2, INPP1, KRTCAP2, CCDC60, CAPS2, FEZ1, CORO7, RHOBTB1, FOXJ2, GJB2, BTN1A1, GDPD3, SH2D2A, DGKI, DSC3, PLLP, GLTP, ATP2B2, LIN7B, ZMYND15, EGR2, ACOT7, SF3B6, SMARCD1, DCUN1D1, GLB1, TERT, KRT9, TMEM39B, PTPN9, CEND1, ACTRT2, GRIN1, SCRT2, MOB4, CNR2, SCRG1, ZFR, SNAPC5, CTSH, APC, PRRG4, TM2D2, STMN2, RXFP3, SLIT1, ARHGEF18, TRAK1, GH1, TBC1D4, GALE, MAN2B1, MOV10, FCRL3, PSD, SCUBE2, SLC17A8, CD1B, BMAL2, RAI1, C14orf132, PIGL, CREB3L3, GPR156, CD274, GFRA3, PLAAT3, PTPN5, HES4, CHST4, AP5S1, CDC42EP5, HAPLN1, ZNF287, GAS2L1, CNNM4, MRPL21, SLC35B3, ADGRB2, CACNA1G, TJP3, MRPS24, MT1E, ZMAT3, COL5A2, GRAP, MLC1, CANT1, H3C12, WRN, ABCA3, CMTM5, TTC5, IL17RC, PYCARD, GRIA2, PHF20L1, MINDY1, OTOP3, PDGFRB, DLG3, VWA7, MCOLN3, POM121, ZNF571, RNF114, NTS, CNTNAP2, ST6GALNAC4, KTI12, RIPOR2, PSPH, TRIM9, ACTR3B, ADGRE1, ZNF7, TAC1, PLAC8, WASF3, IMP4, PXN, KAT2A, STARD8, KCNIP4, ADAMTS6, CHRNA7, SYTL1, UBE2C, TNNT1, SNX9, KHDRBS3, ALG1, KLK7, FAM174C, TLR2, NT5C1A, GATA3, KCNAB1, ITGA9, DPPA3, CSDC2, CD40, OLFML2B, KLHL25, HOXD10, UBTD1, IFNA1, SERPING1, DPP8, PABPC4, CSTF2T, MAP4K2, CYP2B6, NPPB, FGF23, PGM5, C20orf141, STRN, AUP1, FGFBP1, UBE2L3, CMTM8, SH3GL1, ENG, ZNF688, PIGC, KCNG4, ATP13A2, MAPK8IP1, RPRML, SNRPB2, CH25H, PGR, PROZ, TBC1D21, GLIPR2, PI4KB, ARHGEF5, LHPP, OGDH, SFXN3, AIM2, STAC, PDE8B, BLOC1S1, POLR3E, UXT, ABCA2, MAPK11, KRTAP19-1, TSC22D3, GRP, ERGIC3, MCF2L, BCL2L14, OR7A17, CELSR2, DOLK, CASP14, MC4R, PATE1, FAM120B, LILRA2, SUOX, DACH2, KIFC3, MGST2, HPGD, RPS29, PLOD1, INPP5B, PWWP2B, ROM1, SYDE1, MAFB, ALKBH1, ICAM3, ITGA3, KRT33B, PON1, SYT10, SEZ6L, ATP9B, KIF13B, CD163, RAB36, GIPR, RLN2, ANKRD13C, HUS1, LOX, TRADD, CRNN, NFASC, DMPK, SPG11, PAK3, POU4F2, ALKAL1, HSD17B6, SYNPO2, CXCL6, ADCY4, NLGN4X, CASP8, SEC14L2, UGT2B17, PTPRD, ATP6V1C2, ARMCX5, APOE, HPS6, KRT86, MFNG, MYL9, EI24, ZNF285, HLA-DMB, THBS3, GP2, ST8SIA2, P2RX6, CA2, CENPB, PDP1, CAV2, MOSMO, DPP3, DYNC1I1, PDXK, HMGCS1, TTC22, OSMR, NAT10, CNFN, PDCD6IP, SLC25A22, PREX2, SOCS2, IL1RAPL1, NXF2, RMC1, MGAM, CFHR4, LCE1B, IFNA17, CD84, OR1N1, BRINP2, MIGA2, EPHA3, SLC17A4, AANAT, TMEM130, CAPSL, CHRNA10, CNST, LAD1, APOBEC2, FRMD5, SYT11, BARHL2, MATK, HOXC4, DCAF10, PARL, PUS7L, TLX2, MYRF, CD244, PTX3, SLC38A4, MAPK8IP2, SPAG7, RSAD2, DHX58, RIPPLY3, METRN, CEACAM8, SLC4A11, GABRE, NEFH, S1PR5, STRADA, ZDHHC3, FBLIM1, ADAP2, MAN2A2, OR10J1, DHX40, VAMP8, PITX2, SYNGR3, RBFOX1, SPTLC3, SLC29A4, TNFRSF1B, LPAR5, OXTR, CYP4F3, LY6K, IL7, CGB2, ISG20L2, SLC16A4, SNX21, TPRN, HLCS, NDUFAF1, MYL6B, THG1L, NDN, H3C7, HS1BP3, LIMK2, MCAT, CREB3, ATG16L1, STAR, NUTM1, PXMP2, ANXA5, CHRNB2, IGSF9, RTBDN, H4C14, GABRA4, SNTB1, STAG1, AVPR1B, KCNB1, PPP1R16A, ANKRD33, ETS1, ZFYVE9, SLC39A2, CACNG5, OSBPL7, NOD1, HSPA2, P2RY6, ENTR1, ESPN, LYNX1, LCE2C, ACTL6B, HERC4, C1RL, PCDHB10, PPARD, MLNR, GIMAP2, ANK2, TSSK6, DCXR, KCNS1, RAB26, REEP5, HBEGF, CCHCR1, CIB2, SIRT2, KRTAP8-1, TSNARE1, H1-5, RBM10, OR1F1, ANKRD45, PI3, INCA1, TADA3, NDUFS2, SH2B3, MAP6D1, CHFR, ZNF280B, MAP1B, PUM2, CLU, PAXX, CA5B, PROSER2, ADRA2A, RIMKLA, TMOD2, AK5, GATB, CAMK1G, MRPL18, MXI1, KLK2, GDF3, RGS16, GPRASP1, LCE4A, ARRDC2, DLX2, ACP1, DRD2, SPAG6, PEX6, EPHX4, AK2, XRCC6, PSEN2, OR1E1, CHD5, MSC, F2RL2, PPARGC1A, ELL2, NPAS4, EPHX2, DLG4, C7orf33, GPR88, SERPINE1, KCNH7, PALMD, CHDH, EXO5, C1orf52, ANXA11, SOX17, SLC60A2, PRKCD, ROPN1L, SULT1A3, CLEC11A, SFRP5, SLC75A1, FHIT, SAXO6, H4C12, S1PR2, PIERCE1, RNF207, RASGRP1, DUSP8, CCDC120, ESR1, TFAP2D, HERPUD1, UNC5D, GSTM2, JOSD2, RAB11FIP5, TMEM222, GPER1, FSHB, ASAP2, STRN3, ESF1, MECP2, APOBEC3C, RTN4R, AGFG1, ZNF511, GPALPP1, XYLT2, TP73, MAB21L1, GSC2, IL18, JPH2, SERPINB8, CFHR5, PLK1, MRO, ATXN1, OVOL1, NRROS, STMN1, LRP2, DNASE1L1, GABRB2, SLC7A5, TNFRSF25, GLYAT, UNC5A, DPYSL5, MYOD1, ALX4, H2BC15, TMEM125, RHOB, RASGEF1A, TSPAN9, BNC2, MAPK15, TRMT6, UBE2V1, ARID3A, SLC30A2, LRRC42, TBP, POLD4, DOK5, ACADS, APOBEC3G, TRAPPC1, SHH, BCO1, UBE2E3, ANGPT4, ARL6IP1, LCE1E, MRC2, NUMBL, XPNPEP2, ZNF48, ACSS2, PCDHB11, C1QTNF5, TCF25, CSNK1E, LST1, CHAF1B, CTNNBL1, SFRP4, IFIT2, STUB1, NCKIPSD, KLC1, ASS1, OR1E2, APH1B, SSC4D, CHMP2A, NFAM1, PIGS, ADCY10, MANSC1, GLRX, LCE1F, PIGQ, REEP2, STAMBPL1, KRTAP17-1, SACK1F, ASTE1, OSR1, CNOT9, NAT8, OR2V2, NTF4, STX5, ST14, SLC29A1, ST6GALNAC2, IL25, DIO3, CNN1, FOXJ1, NR2F6, MARCO, RNF39, GBX2, UNG, CLDN7, TCTN2, SLC33A2, H2BC9, ST6GALNAC3, SST, CCDC42, TOR3A, MOCS2, ZNF37A, L3MBTL1, ITGAX, EFHD2, KRTAP13-4, GUCY1A1, CHRDL2, RPP25, BSCL2, ELK1, ADCY3, RPL35A, TALDO1, CALCA, FBXL8, SNX14, GBP2, RYR1, ST13, ADAMTS13, ADSS1, TAAR5, SLC39A4, BTK, MLLT11, GNMT, SLC16A7, CIMAP1A, B3GNT3, H4C11, MRPL42, NMU, GLI4, IRAK1, ABLIM3, ATG12, CMTM4, RAD54L, PLOD3, SNTG1, SCARA5, FCSK, CLCN6, SLC18A2, RTL9, OPRPN, HMCES, ELMO3, DCHS1, KCNK9, DOC2A, ADAMTSL1, TRPC4AP, MAPRE3, RASL11A, RAB25, SLK, CBR3, C14orf93, UBE2R2, CFLAR, UBXN10, EPHX3, PTPN6, INF2, TSPAN12, ZNF507, TRIM54, SLC25A1, ARAP2, CALHM5, WNK2, STX2, SULT1C2, ATP2A3, PRKX, MATN2, PRDM12, EIF2B2, BMP2, PRX, TMEM25, BCO2, CXCL5, DHX16, FCRLB, CERK, STIMATE, GALR1, DIO2, GNAS, MSX1, BMP8A, TRIP6, NRN1L, ELOVL1, OAF, NFAT5, SMPD3, HRC, EEF1G, RIPOR1, KRT222, NINJ1, SIX3, ELN, IFT88, IL2RG, FGF12, ASTN2, CD58, GANC, NDC1, GPM6A, SSH3, SIRPB1, CDK20, CACNG6, KMT5C, ZNF575, CPNE9, MAP4K1, C1QTNF1, WDR13, CYB561D1, SYT12, ABR, TNS2, CELF6, SSH1, SOWAHA, NXPH3, GYPC, IFIH1, PCDHB8, CYP4F2, DLX1, POU2F2, PRKD1, SEMA6C, FAM163A, BAD, MIB1, STXBP3, KLF1, SERPINA10, R3HDML, AK1, REM1, LCE2B, CYP27B1, LCE1A, EIF2B3, CELF5, NDRG4, AGPAT1, ITGB3BP, CCR7, PLAGL1, IL23A, ALDH2, RAC2, DCTD, SPEF1, FABP3, APLNR, NCAPD3, FZD10, PER1, BTNL9, WIPI1, KATNBL1, CYP4F12, SS18L1, GLRA1, SSTR1, SPMIP4, C1QL1, FOXQ1, ECEL1, TTC8, PRND, MPP1, CDH1, S100A7, CPLANE2, GALNT4, IGFBP5, ATAD3A, VHL, SAGE1, UHRF1, UCK1, BTBD1, NEUROD1, KRT17, EVC2, TRPV3, ARMC9, DGKZ, ELAVL3, PNPLA4, RND1, FURIN, SLC7A9, TPMT, PRKCE, CSMD1, HHATL, CWF19L1, CACNG7, VPS53, DUSP5, SMPX, KLHL21, MTUS1, DEFB118, VSTM4, IL6, PFN4, CABP1, COMP, CRYBB1, ISM2, SCARB2, CX3CL1, NME5, MYCL, HNRNPA1, ITSN2, RELB, ZNF580, SCNN1A, LRFN3, CBLN4, COPG2, MMP19, ASTN1, IFNA2, RSPH9, TCN2, CCDC78, GPX3, SPTSSB, TPI1, LYN, TRIOBP, PMEPA1, SH3BGRL3, MLEC, CABYR, ARHGAP27, HTR1E, LDHD, TAF1C, HASPIN, PDE9A, DBNDD2, PLA2G3, THAP3, SLC67A1, EML4, SLC27A3, LCN6, C12orf43, SLURP1, SLC39A14, LCE2D, SERPINB7, ISG20, MAB21L2, GTF3C4, SPTB, HOXB4, SMOC1, HAND2, RNH1, MED24, PARP4, MMP11, UBE2Q2, BHLHE41, MXRA7, PRSS16, ARNT2, KCNK4, KRTCAP3, NTRK2, NADSYN1, GABRA2, PECAM1, CRHR2, DNAAF1, HRH3, CUL3, CCL8, LANCL3, SPOCD1, B3GAT3, LMCD1, TTC23, ADGRA3, RAB31, TRPV4, BANK1, EBI3, PEAK3, ARMCX1, HBQ1, TINCR, UBL5, ANKRD9, PTPRJ, SOAT2, COMMD9, SYNE1, SRSF4, DEFA1, CLCN4, SDC4, ST6GALNAC1, ST3GAL5, LTBP3, TRAF3, STAT5B, CMA1, ISOC2, XPNPEP1, MYH2, BNC1, FXYD7, UPK1B, CABCOCO1, UNC13D, ZDHHC5, USP20, HSPB8, HTR7, SNAP29, TSR1, CD44, TNFRSF10C, ELL3, ACSL1, NDUFAF7, LRRTM3, OMA1, NOX3, CDK5RAP2, KCNK6, MCEMP1, NDP, INPP5J, TMEM255B, DAB1, LENG8, TTI2, LHX5, RNF121, UROS, CALCOCO2, LIG4, HECA, PLIN2, BCL2, FHL1, MIXL1, EPOR, ITGA8, KISS1R, TSLP, FTH1, ELP5, SPRR2D, TSPAN1, SORBS2, MAN2C1, BBLN, DYSF, FGF20, KCNK5, CYP2J2, USP39, NMBR, CD1D, ZEB2, TTC33, BAK1, PXYLP1, LIN7A, CDX1, TBC1D10B, EFS, PLEKHG5, AKR1C4, F8, CCDC106, FLT3LG, RHOJ, KRTAP19-5, INPP5F, LYL1, NCOA6, DPH7, COL6A1, SPAG5, NT5E, LGR6, LAMB1, AXL, ABCC9, SLC31A2, SCN1B, CISH, OSTM1, MARK2, FANCE, MED4, SLC39A5, PDE4B, CR1, HOXA11, PEX5L, KRTAP13-3, CSAD, ALDH1A3, LAMP5, NPAS1, PGLYRP2, APCS, CBLN2, RIMS3, CARTPT, NSA2, CCKBR, ZNF212, TAF10, LANCL1, CTHRC1, CEP68, CBFA2T2, PUSL1, RFX5, OR12D2, NRXN1, CDKN2A, CILP2, SNX19, KLHL13, TLE2, LGALS1, SCRIB, DEFB123, P2RY2, ABCC11, B3GALNT1, HDAC10, DYNC1LI2, EEF1A2, NLRP14, COL19A1, AARSD1, ZBTB8A, P4HTM, IFNA8, NEIL2, TAFA3, SLC38A3, PRRT2, DKK2, IDH1, DRC4, B4GALT7, TRAM1, PCGF6, COPS7B, GALM, IKZF3, PRPSAP1, GBP3, CYB5R3, TPRKB, RANBP9, ID2, PPCDC, AMIGO2, SLC2A4, GMPPB, ENTPD5, KIF22, KCNH1, CEMIP, SOSTDC1, TMEM106C, SNTB2, OR10H2, IPO4, MAPK6, CLDN19, CSNK1D, CAPG, DPY19L3, IL36B, CHD8, TMEM59L, IFT22, ATXN10, PPP3CB, SORCS3, SLC34A2, ACY1, SLC26A8, PKP3, GNG13, HYDIN, POU4F3, HHIPL1, NACC2, DNAJC27, DIRAS2, PLAAT1, RDM1, CST9L, CITED4, STK32B, RBM17, CD59, GRPR, NECAP2, HCN2, B4GALT2, GPR173, SLC16A8, CPNE3, GAL3ST4, EFNB1, PTGS2, CHEK2, SS18L2, ETAA1, LTK, ZER1, CEACAM4, SCAMP3, KCNAB3, PCDH15, ESAM, TAT, KCNA3, DAND5, CNP, CLASRP, MIF4GD, PYDC1, IGFBP7, CDKN2B, EOMES, LYPD3, SPINT2, CNRIP1, PRG2, EFCAB13, HOXC8, SPRR3, SCARF2, MMGT1, GLS2, FGFR1, PTPRB, RPS6KC1, COPB1, PCGF5, IMPDH2, NECAB3, GLT1D1, MCF2, RAB27A, CTNNAL1, FNDC3B, PANX2, CDH9, MYADM, CDC42EP1, EFNA1, OSGEP, REDIC1, TMEM100, KCND1, HMGCL, RBMXL2, CNTN6, COPRS, SLC25A11, UGT3A1, ZFAND2B, PHLDA2, COL8A2, CNTNAP3, HROB, CNOT12, OAZ2, CALY, GYS2, DNHD1, HRAS, JAG2, EMP3, ABTB1, GRB2, MTHFS, IGFBP3, PAK1, C1orf94, NPTX1, IFI30, PLEKHF1, EIF4EBP3, CD1E, GABRG1, IFFO1, RAB3IL1, CTSB, UPK3B, KCNC2, OGG1, SLC44A2, BDKRB2, ATP1A2, FBXO2, ALDH3B1, IFI44, RAB37, CDK2, FAF1, IL16, GPR153, SFRP1, RANBP1, SRMS, MRPL28, C1orf115, BMP6, ZNF652, MAGEB6, IGFBP2, EDAR, PLIN3, KCNIP2, ARPC3, BCAN, CCL25, CHGA, HES6, PRSS12, OVCA2, DNAJB13, IL4I1, RMDN3, LRRC4, FAM161B, LGALS3, CEACAM3, STRA6, CALHM2, ABCG4, ABCA5, SLC39A7, INKA1, GPM6B, VMO1, BTNL8, SQOR, PCBP4, PROK2, WEE1, DISP2, RCAN1, ARFGEF1, MRPS34, PICK1, CNPPD1, POMGNT2, EML3, CHST10, ELSPBP1, MYCBP, CHRNB1, HOXB6, SYN1, ACAD8, EREG, GFI1B, GPRC5A, BLVRA, SMOX, KRT8, WDR72, C11orf16, CHL1, KRTAP13-1, SECISBP2, GP1BB, SLC25A37, FGF22, NEIL1, ZNF513, CNNM2, RND2, CHI3L1, TUBGCP6, IMMP2L, MID1, KCNQ4, GAA, SLC35H1, HHAT, SDHAF3, TMEM9, DTL, OR1A2, SLC35E3, KRTAP20-1, HOXB1, FAM222A, DEFB125, FPR1, EPCAM, ZNF267, SLC45A3, BCAM, AMT, DEFB126, SOCS1, ANKRD46, CYYR1, SLC51A, GIMAP5, FZD4, ECI1, OR7C1, HGF, TPPP3, OTUB1, ACSBG2, ENOSF1, ZNF546, ALOXE3, CLPP, BAZ2A, KRTAP26-1, GFI1, TTC9B, AIF1L, DRC7, RRP7A, RBPJL, C8orf34, IFNA21, FCGRT, HDC, TM9SF1, PPM1F, DAPK2, TUBB3, SPRR2E, PRKG2, MRPL38, ZIC1, TRIM2, TLCD3A, DDOST, CYP2A13, LCE1D, MYC, PHKG1, FGL2, SLC15A3, TSPEAR, PRCC, TWIST1, FXYD3, VPS28, OR3A3, NFIC, PIN1, MRAP2, RPS2, CACFD1, IFI16, ZC3HAV1, DEF6, PRRX2, PCSK7, SYT3, DEFB129, PTGFR, ARSF, ZCCHC14, RGS20, DCTN3, RGS10, PPWD1, NCAN, NFATC2, TMC6, ALDH4A1, GPD1L, SLC25A19, MYO16, CCR9, EHD2, MPST, CETN1, TFEC, GTF2H4, CCDC47, RASD2, AFAP1, TGFBI, KCNIP3, NDUFS8, AMPD3, IZUMO1, MED23, PRKAR1A, TBX6, TMEM38A, SELENON, LTBP1, ESM1, H1-1, KRT34, L3MBTL2, SLC35D2, TTLL11, SP110, HOXB8, PAQR8, POPDC3, LHX3, EFNB3, ZNF266, TMEM115, CLIC5, ZNF576, AGAP1, SLC5A1, H2AC17, ZDHHC8, PRMT8, KCNK10, SLC5A5, ABTB3, RNPEPL1, GOLT1A, IL11, CELF3, KPNA1, C1QTNF6, ATN1, MANEAL, TBC1D5, SLC7A6OS, NODAL, GCKR, NME3, ADAMTS8, DUSP22, MEN1, LCE5A, COL7A1, GCC1, ACMSD, GJD2, DUSP1, WNT7A, TMEM106B, SERPINB5, HOXB5, SLC37A3, TMEM121, HLA-B, GAB3, FAIM, CD300E, PAQR7, SMPDL3B, SLC15A4, TOMM20, TBXA2R, REEP1, MLIP, ZNF572, CTDP1, FCGR3B, LRRC56, PRKCB, NOVA2, CBLC, CYP4B1, TMEM41A, NFE2L3, NOX4, NOC3L, ZNF256, LIX1, ADAM12, ECHDC2, ERBB4, NLGN3, TRPM3, RPL26L1, NF1, GPR55, FBXO44, ASIC4, TLCD3B, LGR5, IVL, USP18, RASGRF1, MAFK, BAALC, CRLF1, WDR54, MAPK3, TRIM36, NAV1, RAD1, CDKN1A, HTR6, SLC31A1, STYK1, ABCC1, CAMK1, AGGF1, SFT2D3, RAPGEF3, YIPF1, ALDH9A1, GALNT5, GINS4, DDX42, COL14A1, KIF17, RPS18, SNN, FAM50A, SH2D3A, ANGPT1, KCNJ10, PLAT, TRIM58, PAX7, IL20RA, CYTH4, KRTAP21-1, THAP11, PACS1, GCAT, SCRN2, RASA4, BHMT, DPH1, SNX15, EXTL1, RGS19, PAK5, CLEC1A, SPRR2A, EFHD1, ACCS, ZNF324, TLR4, SERPINB1, TINAGL1, TMEM132A, ARHGAP11A, SNX24, SPRR1B, GGT6, SCUBE1, F5, SEMA5B, GSS, MAP3K20, UBTF, ATP6V0D1, LIN28A, SLC6A6, SERPINF1, ARRB2, YBX2, SUMO3, SMIM19, RRM2B, CRAMP1, LRRC8E, DEFB119, ICAM1, SERPINF2, UCN, NSD1, PRR3, HCLS1, NTPCR, SGCA, UPF3A, ATP6V1B2, OR2W1, IKBKE, CYP2A7, PRODH, WNT2, MTARC1, COL11A1, SAMD11, SUSD3, ALDH5A1, FNDC8, ASIC1, RAMP2, GDF15, DLX4, PABPC5, C9orf78, SPPL3, GABRA1, ZNF579, PLCD1, ADAM11, ITSN1, HMG20B, TIGD5, MRPS33, ECD, PTGR1, PGLYRP3, NAV3, C1orf198, SMCP, MCHR2, FBXL16, RIN1, ZNF439, DNALI1, UTP6, MBD3L1, FECH, ENKD1, MRGBP, CCDC80, SHMT1, ARC, PPP1R13L, ALKBH4, SOAT1, VPS39, HLA-DOA, CGREF1, BCL7C, NTN3, PCDHGA12, SLC44A3, NKAIN4, CIMAP3, ZP3, SIGLEC5, SIGLEC6, ST6GAL1, WBP1L, LRRC20, SMS, ELOVL4, FZD1, KCNK3, CDCA5, ICAM4, MYEOV, MLX, ENTPD2, VPREB1, FAM111B, LHB, DGKD, BST2, RANBP2, DDX23, KCNC3, PLD2, ESRP1, FCHSD2, SOX10, BCAR1, SCG2, BRSK2, IPO8, INPP5E, PRELP, R3HDM4, ZNF276, GRIK3, AP1G2, GEM, ENO2, PTCH2, SLCO2A1, FLT4, PDLIM4, STIM1, GSTA3, RDH12, SH3BGRL2, KLK10, SULT1A2, STXBP2, TTPA, PIGO, OPRM1, TLR10, PLPPR4, THRB, PROCR, FAM107A, SPATA4, BAG4, OSBPL2, POU3F3, FLG, SLC10A3, FZD9, CNIH2, TSHR, PARD6A, EYA4, TEAD4, H6PD, TNFSF10, EGF, ZNF544, OR12D3, HCRTR2, SPRR4, TNFRSF11A, CDH13, TAPBPL, CPLX2, DIRAS1, UBA52, DISC1, PYGO2, SDSL, HCN1, PIP4P2, NSG1, NOSIP, GGT5, SLC8A2, DYNLT5, CPSF1, NCBP1, MTSS1, ADISSP, CREG2, KCNA6, FERMT1, CACNG3, KCNJ5, CLN8, PIGT, SH3GL2, FNDC11, SCRN3, LOXL3, ZNF619, RPS13, SH3YL1, DYRK1B, ERBB3, YTHDC2, CLK4, GRM8, ANKRD35, RIPK3, GNL2, FCGR3A, MPHOSPH6, PTGER2, LRSAM1, FBXW10, TUBA4A, AACS, PTPRO, GPR87, CNTFR, NRSN1, KLHL28, CDC42SE1, TMED1, PRPH, HOXB3, CTAGE1, AIRE, FLNB, WNT7B, ZDHHC11, IL15, RSPO1, SUN2, FES, EML2, BARX2, SLC5A6, NMB, SNAPC4, ACSL6, SYK, PPT1, TBPL2, RLN1, CACNA1C, CKMT1B, JUNB, DBI, POLR2C, SPINK7, RELA, ME3, HACE1, GREM1, CKM, KCTD18, ZMYND12, NCS1, ZGPAT, ZNF222, PIK3CA, PEX11B, MAGEL2, B3GNT5, SLC5A8, PHACTR4, ZNF804A, ILDR1, ZNHIT2, KCNQ1, TBC1D14, HPD, SEMA3B, HSD3B7, PIDD1, VWA1, B4GALNT4, PPIL2, GJA5, CHRD, SPIN1, TMEM17, BLOC1S2, COL22A1, NCR1, VPS36, COL16A1, SOD2, WFDC10A, DSCC1, B4GALNT3, TOX2, ADCY5, SLC15A2, CYP4X1, RPH3A, PEPD, LGALS3BP, PCDHB13, GSTM4, HIF3A, DRC9, GATA4, KANK3, NR1H3, IHH, ELF3, RHBDD1, TTLL7, KCNH4, SLC14A1, TEK, SLC12A7, MC3R, OFD1, GNAZ, CAMKK2, GLMP, RARG, HAAO, ARMC8, GOLGA1

Column: pone.0053003.s006.txt--Unnamed_15
Caption: that 1.5-fold between the 4 treatment arms (Fig. 2C). The genes are provided in **Table S1**  Genes used for cluster analysis in Figure 2C . The 898 gene altered >1.5-fold, p<0.01 ANOVA, Benjamini and Hochberg corrected with either low dose 5-aza or cisplatin in NT2/D1 cells.(TXT)  Click here for additional data file
Genes (765): DLL1, CCNO, PLCG2, ERMP1, LTA4H, BACC1, ITGB5, SEPHS2, KIF15, TNC, AIPL1, CNN1, PIGW, ELF3, TJP2, DRAM1, RPUSD3, ANKDD1A, DHCR24, TMED3, MANBA, TAGLN, NKD2, GSTA4, CD52, BNC2, DEPP1, PFAS, NRN1L, CDC42EP5, HERC5, TTC3, SOCS2, NUB1, PRKCD, NMRK2, INHBE, FGD5, MAOA, FBLN2, DDX25, ENSA, CNTNAP1, MT1A, CPEB1, TAC3, KLHL7, RAPGEFL1, TIMP4, CCN2, PMAIP1, RPL29, DLGAP5, SAT1, HES4, SLC16A3, ARL6IP5, CDKN1A, SIL1, STK11IP, ZSCAN2, MKNK2, CA4, OSBPL10, INKA2, NOD1, TSPAN31, FNDC5, GALT, PRKCB, RCCD1, SLC7A5, LCAT, LANCL2, SOX21, BEST1, DDX50, ASTN2, IFT25, ATP5IF1, RIT2, STMN2, TARDBP, GPM6B, DCXR, LTBP4, CREB5, WDR54, SCG2, OCIAD2, SUGP2, HSPA12A, FDFT1, LRRC28, DET1, MAP1LC3C, ISYNA1, CD44, CTSL, ATF5, TSC1, TOX2, FCER2, ARRDC2, NUDT7, MAP4K2, ATF3, TINF2, SAMM50, SKIL, PHYH, ADCK2, PMP22, TOX3, MPZL2, HTR3A, N4BP2L1, ZDHHC19, SOX11, CDCA3, VWF, DLK1, CLEC3B, ATP1A2, ZFAND2B, SETDB2, EFNB3, NOAZFP, ODAD3, FAM167A, VASH1, TM2D1, ENO2, SMCO4, KPNA2, SMIM14, PTTG1, TNNI3, PYROXD1, HDDC3, MAP4K1, HMGB2, ZNF337, FRMD8, IER3, SLC7A10, RIPPLY3, PAQR3, EFEMP2, SPOCD1, PKD1L2, SLC22A3, IFI27L2, SCNN1A, REEP6, GPC6, KIF11, DYNC2LI1, TRAF3IP2, BID, ITPR3, SUMF2, RHOC, SPATA17, AP1S2, LYPLAL1, PNMA2, IFI6, COMMD3, SWT1, CCR7, JUN, OLIG2, CRABP1, EML3, CYP20A1, RRP12, SIRT4, ANOS1, NFKB1, CFD, RHOU, ATP2B4, KIFAP3, SNAP91, FILIP1, PHLDA1, FAM162B, PTGS1, ZBTB46, ACACA, DEF8, TMEM91, TDRD3, TAGLN3, SESN1, RASL11B, RFESD, SCARB2, OSBP2, ZC3H4, TSPAN7, TCEAL2, ABTB1, TMEM132D, S100A11, PLAU, CBR4, PROS1, CAND2, TJP3, ITGAX, SPATA7, KDELR3, MICA, ADGRG1, ATP11C, CACNG6, ASMTL, POLDIP2, MXI1, PINK1, PSMD12, ALDH1A3, GADD45B, IDI1, SPIDR, PTGR1, YPEL5, PRPH, DLAT, PPP1R15A, RILPL1, PHPT1, SYNCRIP, RPP25L, SLC35A1, MBNL3, TSC22D3, CABLES1, TMEM31, C1orf53, PPP1R11, NFIL3, ACCS, SIDT2, ADA, CYB561D1, SEPHS1, IDO1, LARP6, SLC7A14, IFITM2, TMEM54, SHISA2, GADD45A, P4HA2, MCOLN2, CCDC136, PPP1R18, RAC2, PLK2, NUDT18, EMG1, NPC2, KLHL5, SCARA5, MYPOP, PMEL, BABAM1, EFNA1, STMN4, RCAN1, DKK3, TSPO, MAP1LC3A, KLF9, METTL25, ACOT13, WLS, A4GALT, GLIPR1L1, GATA5, HSD17B14, GPC4, TMEM208, PKIG, IDE, TMT1A, ING1, ZNF467, EEF1A2, MKNK1, ADAM19, RBM12, KLHDC8B, FXYD5, ISG20, GTF2E2, CYP26A1, KLHL36, CLIP3, METTL17, TIMM23, KCND2, FNIP1, RASD2, CAPN11, TIE1, RALB, CYSTM1, TTC23, PLEKHB1, KBTBD7, CRELD1, SERTAD4, CYCS, PPP2R2B, CETN3, ZNF597, RPS27L, MGAT4C, IL20RB, ASS1, SHE, ACOX2, F12, SLC27A1, DNASE2, SSH3, MT1F, KLHL12, BUB1B, S1PR5, RRAGD, PLIN2, RENBP, LAD1, SMUG1, APOC1, KLHL24, THBS4, CSPG4, DPAGT1, PPIC, GDF15, SYNGR1, IFITM1, MGAT3, SLC8A2, TMEM144, HEXB, MED27, ZNF823, MSMO1, IL10RB, DIAPH2, HINT2, CACNB3, FOXI2, RBM15B, ADM, CAMK2N1, MFNG, ANKMY2, TCERG1L, TFAP2C, DUSP10, LACTB, CAMLG, PAPLN, PLIN3, IGSF11, RGS20, CCNB1IP1, ISG15, IFNLR1, CFAP95, LGALS1, RNF39, PROCR, ZNF34, IL32, SDHAF4, IGSF3, FARS2, ECHDC2, SECISBP2L, BCAN, CHD3, CRABP2, RPS6KA2, PTPDC1, NAGPA, PNKD, SLC13A3, FAM120B, ZCCHC12, UGP2, ADM2, MAP3K8, BNIP3, STC2, CLCNKA, CCNDBP1, OPRL1, WFDC2, KLF6, LZTS1, C1QL4, AK2, LDHD, TNFRSF10B, RAB3IL1, PLEKHA2, RASL12, FXYD6, VAT1L, TUBG2, IRX6, PDYN, VCAN, CNTFR, TMEM222, OPTN, PPP3CC, PDGFRA, POLR3GL, KANK4, SYT7, NMRK1, NTF3, SEC22A, BHLHE40, C1QTNF6, MLXIPL, HRK, RRAS, PAMR1, BLVRB, UBE2L6, NDFIP2, MLKL, MIF4GD, PLA2G2A, ITGA3, SNCA, FOXD2, GPER1, STARD8, FAM43B, LCMT2, LAG3, SGSM1, OSBPL6, HEY2, OSBPL2, RGS10, INPP1, LRRC42, AGAP1, HSPBAP1, ABHD5, PLAAT4, ANXA1, LAPTM4B, TXNIP, MTHFD1, CHRAC1, APH1B, DUSP5, DLL3, ZBTB34, TAP1, COL13A1, FAM181B, HELZ2, FAM107A, CASTOR1, IL11RA, AMHR2, NSUN7, DUSP3, PKDCC, SULT2B1, GDF3, POLR2L, H2BC5, ID3, CENPU, MYH11, STX3, RGL1, OMA1, APBA3, DDX23, LHX2, UQCC2, LRRC26, LMO2, NELL2, PRDM1, SMYD3, ZNF792, DNAJB2, PLAAT3, LAMTOR2, BTG3, SERTAD1, KYAT1, SLC13A5, PALLD, TDRD5, CCDC28B, RGCC, PPP1R14A, BGN, RAB7A, ATP6V1E2, AXL, KLF2, KLK6, SHD, MRI1, PLEKHG4, LEFTY1, RND2, MTHFD1L, LYPD1, FERMT1, CLDN10, APLNR, AKAP7, MAP7, GNG7, IRX3, FAXDC2, RAB11FIP1, SECISBP2, DBNDD2, SQSTM1, SPATA18, TRMT5, CAMTA1, LGI1, HCFC1R1, HNRNPA2B1, ADGRG2, PRDX5, TPM3, MGST2, CTHRC1, GPX1, SETD1A, EMP3, RIMS3, TRIM4, TPP1, RBPJ, CDKN3, KCNJ4, CDH1, TRIB3, EFHD1, INPP5D, NPTX1, PNMA8A, GSTO2, PDLIM3, MTURN, PCK2, EGR1, CLDN23, ANGPTL4, ARHGEF2, TP53TG3, SYT13, PPM1D, S100A4, ARHGAP9, WDR33, ANG, EFR3B, ASGR1, NDRG4, GET1, HMGB1, CDCA2, WDSUB1, TMC6, TUBG1, DDIT3, MT2A, BORA, CLIC6, ZDHHC16, NDNF, IL27RA, RAB23, MOB3C, SPATA20, COL1A1, PFKFB4, CENATAC, TM4SF18, NPRL2, BBS9, NFKBIZ, SLC3A2, SULF2, MTIF3, COA1, PYY, TRIM68, ABCG1, FUCA1, FANCC, CMBL, ARHGEF6, HSPB8, FAM131A, STAG1, CEACAM1, SORBS3, NANOG, RUNX3, ARL9, XRCC5, MAP3K6, GEMIN8, NDRG1, BBS2, ANKRD24, DFFA, DEPDC1B, SLC67A1, TNFRSF1B, RIPOR1, BAIAP2L1, MEIOB, ACSF2, CYP26B1, HESX1, HMGN2, FABP3, SHFL, RASL10A, PMM1, EMC8, NUDT14, PSME1, FOXO4, DYNLT5, AHNAK, CFDP1, AFAP1L2, CEBPB, CCDC167, CREBRF, TPD52L1, C5, SUPT4H1, TLCD5, HDHD3, MTMR11, C1orf54, AP3M2, KCNJ8, NDEL1, CYP4F22, GSTO1, S100A10, ACAD11, ADAMTS8, DDB2, SPINT2, CMKLR2, ZMYM6, ELF4, AIG1, TRIM22, RALGDS, OTOF, GRHL3, TCEA2, POLR3B, LFNG, SRPX, NYNRIN, HMGCR, DDX28, GABPB1, TDRD7, PEF1, MYL6B, MT1H, SCRN1, SMAGP, MOSPD2, FBXO22, UPK1A, DDX46, SMARCAL1, ITGA5, TCF4, ALS2, SAPCD2, TYMS, MMD, SIPA1L2, NHLRC3, MERTK, ENO3, B2M, NECTIN1, CD70, ADI1, BUB1, HORMAD1, S100A13, PDLIM1, HRC, GARIN1B, MAN2B2, ARFGAP3, SH2D3C, B3GAT1, MTFR1, ACAT2, ATXN3, KIAA0930, TACC1, DNAJC27, MSRA, LIX1L, OCEL1, BAG3, RDM1, KCNA5, EBI3, TOP2A, NPTX2, RNF14, FBXL20, SOX18, COQ10A, ZNF197, PNCK, ACTA2, PRR13, PDE4B, RRAS2, EXOSC5, ZNF827, AARS1, NFE2, CHCHD3, SLC30A1, TMEM44, NR1H3, COL11A1, BCL6, LAMA5, PPARG, SHISA3
